Paper: PMC6702229 (part 1 of 2)
Source: Rummagene, which extracts columns of genes from supplementary tables. Genes are given as human symbols even where the study used another organism, and not in the table's order.

Column: 41467_2019_11276_MOESM18_ESM.xlsx-S15_DEG_between_Histology_types-Supplementary_Data_15_Differentially_expressed_genes_between_histological_types
Caption: type (classified as carcinoids in Supplementary Data 1) from analysis (i) (samples S00076, S02126, S02**15**)  Supplementary Data 15
Genes (1557): CYP1B1, C18orf54, CCR3, B3GNT6, ZNF467, CR1, PRR5-ARHGAP8, DRC7, IYD, S100A7A, CFHR4, TK1, FAM9B, ERLN, SLC6A13, ARHGAP40, TAS1R1, KCND3, CDCA8, MAGEA11, TMEM163, GIPR, PTTG1, LBP, CD19, NME5, CDH17, SLC32A1, KLHL38, GINS1, TBXT, DBF4, SERPINF2, HMMR, CARD18, HOXC13, HOXD11, PKIB, BEX5, MAD2L1, APLP1, CDC45, CHRND, POSTN, GC, MRAP2, FANCA, GALNT9, FMO1, VSIG1, ISL2, SPINK1, NAT16, TH, SMLR1, MPP2, PNPLA3, MAGEA3, PAGE2B, RAD51AP1, BECN2, CRYAA, RACGAP1, SLC25A42, IP6K3, OR56A3, ORC6, PID1, PNOC, ZWINT, GALNT6, GSDMA, C5orf58, SAMD9L, SFRP2, LILRA6, MMP13, CYP4Z1, PIK3R5, CHML, DAPP1, H3C3, CNTN3, DRAXIN, CFAP74, HMGB3, TFEC, TMEM52B, C4BPB, SNX2, KCNA1, CCDC198, UNC80, SMC1B, CHCT1, ZIC1, PCLAF, EPYC, PKHD1L1, VTCN1, UMODL1, SOX21, CDHR2, SGCZ, CENPA, H1-5, PALM3, MAGEE1, PDCL2, IL10, PHGDH, TYMP, MESP2, HOXC8, ENPP5, TXNDC2, C5orf34, DNAJB13, TPPP2, BTD, SLC45A1, MTAP, SRPX2, NCAPG, RPL39L, CHRNA9, ATP4A, SOX14, ADCY2, FDCSP, CBX7, PNMA2, CBX2, HMGCS2, SFN, TTC24, JPT1, PRRT3, GPR174, HOXB6, POU3F3, CLDN8, GPC2, AGXT, LAMB3, GABRB3, GAL, ERVH48-1, RUNDC3A, TIGIT, OVGP1, CYP2C8, OSR2, MYBL2, SPAG5, PDX1, KLK12, FGF7, UNC13C, FANCI, DACH2, SPATA46, CDK1, CCL7, SLC30A4-AS1, GJB4, FAM47E, NEFL, CRYGD, ZIC3, HOGA1, CA5A, LRRK1, PNMA5, SLC1A7, SLFN11, POTEC, ITPRIPL1, HILPDA, CCNE2, RETNLB, GAL3ST1, FXYD4, FAP, TUBA1C, GJD2, LRRTM1, ZG16B, ADTRP, FER1L5, MAGEB1, MTFR2, UGT2A3, H2BC11, UCN2, WNT11, CEP126, NDST3, CXCL6, ADH1A, HIGD1B, PTGDR2, HMGB2, ALX3, ZBTB16, GPR84, KPNA7, ADAMTS14, B3GNT5, FNDC1, FANCD2, ABAT, GPX3, PRODH2, OVOL3, KIAA1210, TUBA3C, ABCC8, GLYATL2, PIF1, ADAMTS19, CLEC12A, IL4I1, DEFB1, ARHGAP8, CLTRN, INHBE, HJURP, SPSB4, CIP2A, CENPW, IKZF3, HCN1, ANLN, AHNAK2, MAPK8IP1, HCN2, PKP1, MCM10, GJB3, EPCIP, SLC15A1, CDCA5, ARHGAP11B, BRDT, CKS2, NAP1L2, EFS, SALL3, DMTN, MELK, MEX3A, PNPLA1, RCOR2, PPP1R1B, POU2AF1, PAPPA, HOXA10, PRSS21, PGLYRP4, CER1, CLEC3A, GAS2L3, GUCA1A, CPLX2, ADA, SPHK1, CD180, PPP1R3G, NKX2-4, SPRR2D, CPB2, KLHL6, TRIM10, HASPIN, SCGB1D2, CPS1, H3C12, TRPM2, OTOP3, NAP1L5, GPBAR1, BUB1B, HES2, PACRG, NKX1-1, TMEM114, LRP4, ACMSD, WNT16, PSD, SPRR2A, CTAG2, KRT78, NRM, TEX11, HOXC11, C6orf15, RUNDC3B, TM4SF5, OR2L13, NEU4, BMERB1, GRID1, SLC6A17, NUSAP1, RTN1, NPDC1, KLF14, HOXA9, IL23A, MKI67, SLC16A1, CENPI, NR0B1, FCRL5, FGF21, TMEM196, MUC4, SYT5, SSTR3, RUMY4, BEX1, THBS2, TRIM59, RFC4, DSCAM, KIF18B, FOXL2NB, CPXM1, KRT16, CHD5, HAO1, DPEP3, TREML2, PRAME, MYEOV, VGLL2, ALB, MYB, PPP1R1A, CTXN2, NAP1L3, CASP8, NTMT2, NCCRP1, F5, SPAG11A, CLDN10, TEC, MAGEE2, KIT, PLEKHS1, ATP2B2, APBB1, EXO1, ZNF215, UHRF1, LILRA3, BLM, NEK2, RGS7BP, SERPINA4, MMP23B, SIT1, TMPRSS4, TSGA10IP, CCNE1, LAMA1, NOD2, TTR, RPL10L, TMEM52, TRPC7, GJB2, APOBEC1, MAGEA12, SPATA21, MYOM1, OSGIN1, MTBP, TMPRSS11D, GABRR2, SGO2, PKD2L1, SLC6A3, TMEM63C, RCC2, SLC7A3, ADAM12, SOHLH2, TNNC2, ARL4C, SULT1E1, PSAT1, DLGAP5, CDCA7L, TNIP3, DKK1, CYP46A1, POU4F1, SNPH, ALPK2, IRX1, NLRP4, VSNL1, CYP24A1, RAD54L, UGT1A1, APOH, TEAD3, ST8SIA3, CYP4F11, DEPDC1, GSTA1, PROM1, DNAH11, SYN1, BSND, FOLH1, NUF2, NOS1, PAGE2, TAFA4, HPDL, PITX2, IL17A, TPH1, PIWIL1, RAI14, HYCC1, CENPK, NEIL3, SYCP2L, FAM169A, SLC1A3, KYNU, DLX1, NTN5, GHSR, CHRNA1, DSG4, HK2, IQCF3, SERPINA6, PODNL1, KLK2, IQGAP3, CLEC5A, TECRL, BRIP1, SUSD4, ADCY7, FCGR2C, TMEM238L, SKA3, SPX, CENPL, IMPA2, XKRX, S100P, SLC38A4, CACNA2D2, NGEF, APOBEC2, RCC1, SPRR1B, HTRA4, ANKRD34C, MLN, PADI3, HTRA3, DMP1, TOX2, FGF18, HLF, SGK2, RGS11, TCIRG1, MYT1L, LY6K, PCK1, NOTUM, CDC25C, TGIF2LX, TAF7L, NKX3-2, DMC1, DLX4, ARHGEF9, H2BC14, TDRD1, TM4SF4, TSPYL2, BTN1A1, TNFRSF13C, FCGR2B, IL21R, COL10A1, NKX2-2, MAPRE3, PHYHD1, TYMS, HOXC9, C1S, UGT2B7, HOXC12, SMCO3, H2AC16, RAX, TMEM92, JCHAIN, ANKS1B, SLC12A5, OR2B6, FAM111B, RRM2, CCL22, TMEM40, HOXC5, CCDC184, TFRC, MOCOS, RIPPLY2, CAMK1G, CD70, VIPR1, GBP5, PLAC1, DMRT1, TUBAL3, CRYBG2, LDHB, ARHGAP28, STIL, NCBP2L, H3C10, PSTPIP1, ARSH, SLC22A17, AQP9, TAC1, HAND2, COL4A6, CDH9, TMEM53, VCAN, ADAMTS12, SLITRK1, SLC38A5, TMSB15A, PIMREG, NALCN, P2RY2, BAIAP2L2, TOP2A, SLC6A15, HTR5A, TBX20, TRPM8, GLTPD2, CLDN1, HOXC4, CA9, NT5DC4, ITIH1, RAB3A, SLC35F2, FGF14, GPR15, NEFM, SOD3, SCG2, KNL1, EME1, LY6H, CCDC18, CYP26A1, DNAH8, NUGGC, SERPINA7, INPP1, TACC3, GPRASP2, MMP1, LHX8, TNC, DQX1, MT1G, LHX9, GJB6, RUNX1, GFRA4, LGI3, PRL, ABCC2, TLR6, TNFRSF9, MDFI, LUM, TGFBR3L, MC5R, CCDC80, POU3F2, ERVMER34-1, DDX25, SUCNR1, CYP2S1, FERMT1, SLC2A12, SACK1D, AUNIP, COL6A3, IRF4, CLEC2D, CHRDL2, SSBP2, PRR18, GLI2, HOXA13, DNAH2, CHI3L1, MAEL, ARHGEF39, LCT, SMC4, GLIPR1L2, MMP2, TGIF1, CA12, CEACAM6, EDA, LEP, MC4R, PDE1B, AKR1B10, DEFB132, GSDMC, IFI30, CTCFL, SH3RF2, CTNNA2, KRT15, EVX2, ACSBG1, CNGB3, PSAPL1, CD79A, SCTR, HES6, MAMLD1, EPHX2, HOXC10, ANK1, BMP6, GRIN2A, IGF2BP3, DKKL1, CDK2, BRCA2, G6PC1, SALL1, TAGLN3, MC2R, USP27X, RAD51AP2, TMEM232, GRIK5, TCF19, FRMPD1, CGAS, KIFC1, MAGEA8, PLA2G12B, BAIAP3, ACOT12, PLK1, OTX2, CA6, NLRP7, PCDHB1, ST6GALNAC1, TSACC, SPIB, WNK4, GPRASP1, FREM2, FOXB1, PTPRN2, GINS3, ADAM2, PAEP, TMEM171, OTP, ADH7, SPATA32, ENAM, NABP1, SORCS3, PBK, GNG7, LPL, PLCD4, BDKRB1, SEC14L3, GPR62, HUS1B, CASR, FUT3, TMPRSS11E, CEMIP, CPNE4, TNNT2, KIF23, POLE, ECT2, KIF18A, CLDN11, OLIG2, RASL11B, AURKB, COL1A1, COL11A1, KBTBD12, RSPH14, F10, HROB, PAGE5, KRT81, FAM9C, C6orf132, RARRES1, SPDYC, CFC1, FOXI1, FTHL17, SCN1A, TNFSF9, UNC79, SYT13, CPE, KIF2C, GDNF, RNF186, MUC19, EVX1, CXCL17, NYAP1, NDC80, TLR1, IL22RA1, CLEC7A, TLX1, CKAP2L, DIO2, NRK, OIP5, CYP3A5, RAB42, FRRS1L, REG1A, FIRRM, HMX3, PAM, FEV, SLC18A1, ADGRF3, SP8, APCDD1L, CEP152, FN1, SLC1A2, LHX5, SACK1C, TRIM48, ACSL6, HCN4, IL1RN, FEZF1, ABRACL, CDH24, S100A9, LINGO4, KIF11, KIRREL2, B4GALNT2, TRIM72, PKD1L2, KLK8, TRPS1, TMEM151A, MSX2, ADM, PLIN2, PNMA8B, HAPLN3, PRTG, TPSG1, A1CF, CEL, FOXI3, GPER1, KLK11, KIF15, GFI1B, TSPAN7, SLC16A3, SYT2, LVRN, DTL, VAX1, POU2AF2, GP2, HOXA11, C1orf105, CHST15, SYK, ZNF695, DIRAS3, PDPN, RPRM, HMX2, SVOP, ATP6V0A4, CCNB2, KLK6, BIRC7, ISL1, DEPDC1B, ITGB6, SERPINA1, HELLS, NIM1K, KLK14, SLC30A3, TNFRSF17, AURKA, LILRB4, CPZ, DMRTA2, MIA2, POLQ, PLK4, CRYBA2, CSTA, QDPR, CHIT1, ZYG11A, STMN4, GABRR3, FGG, RFX4, LCN12, KLK15, ATP1B2, B3GAT1, ESCO2, MEIS2, CTHRC1, DDIT4L, MUC6, ZNF835, OXGR1, NEUROG2, MCM6, AMBP, MUC5AC, PLA2G4A, BNIP5, SLC7A11, CLCA2, BPIFB4, APOA2, GATA4, GNGT1, TSHR, PAX9, ANKRD33, BARX2, CD109, TMPRSS13, ZNF540, E2F2, GJB5, COL7A1, CHGB, SSTR2, H2AC13, ZPLD1, BHMT2, SLC5A8, PLA2G4E, LOXL3, CALB1, ALX1, PMAIP1, LRRC15, SLAMF9, SHISA7, VWA7, TRIP13, RNASE2, KCNA4, MAGEA6, SLC6A5, SCN3B, EPHA5, FGF8, SHISA2, SPTA1, ASF1B, PPP1R14D, ACTL8, FXYD2, EYA1, TMC2, HOXB9, GRIN2B, MIOX, IL19, CCNA2, BOLL, TRH, GSC, GDF7, P2RY6, FCRL4, GAL3ST2, GRM3, KCNMA1, RAD51, FGF19, H3C6, ZIC4, EPPK1, USH1C, FBXO2, STK31, MTHFD2, LIN28B, PPP1R17, KIF4A, ZFR2, MMP9, KRT20, KRTAP4-1, TFF1, CENPM, STRA8, LRRC4, RAB34, NSG1, CALML3, ZSCAN1, SCG5, CDCA7, TPTE, MCM2, TNFRSF10A, LIN28A, MAGEB17, EXPH5, SP9, E2F8, PCDH11X, RUMY3, CLSPN, WDR72, SACK1A, MAGEA4, KRT24, KCNN4, ONECUT1, MBOAT4, PVALB, CRY2, EVC2, MAGEC1, CHGA, TONSL, REEP2, GPR15LG, CHRNA2, PCDH11Y, ALDH3B2, CAVIN4, PRSS8, DNAJC5B, IL37, DLX5, NOVA1, ZFP42, NACAD, WNT4, REST, VSTM2A, SEZ6L2, ATP8A2, CP, XIRP1, ZSCAN10, SLC45A2, EGR4, MKRN3, TRPV4, CLEC2A, CCNB1, RCAN2, KLRK1, IGSF9, MMP14, HOXA3, SHC4, CXCL14, ASPM, STYK1, GABRA5, PON3, PTHLH, GPR22, XRCC2, KCNB1, KCNG3, DSEL, LHX2, UBE2C, LYG2, SKP2, SCGB1D1, SULT1C2, SAXO3, EDAR, H3C8, SOX2, C6orf58, SACK1B, LRRTM3, WDR7, RMI2, HAPLN2, FOXG1, MAGEA2B, TNR, PLPPR5, ALDH1L2, TTLL6, CLDN14, MAPK15, GDAP1L1, TRIM16, RBP4, ARHGAP6, WDR62, TREM1, CR2, SDS, GRIN2D, GALNTL6, MICB, SPHKAP, ANKRD30B, GALM, IL31RA, APBA1, PMP2, FGL1, SULF1, COXFA4L3, IQSEC2, CCN4, FRRS1, PCDH19, PLEK2, EMX2, INSYN1, LCN15, SMOC1, C2orf80, CLDN23, CILP, SSUH2, PRDM13, TEAD4, CES1, TUBA3E, RHEBL1, RAET1L, NKX2-5, SLC28A3, B3GALT5, ERCC6L, HOXC6, KIF12, LMNB1, MBOAT1, TROAP, PDE8B, DLX3, CYP19A1, PAPPA2, BRCA1, CD300LG, TAF4B, ITIH2, CARTPT, CALCR, DERL3, ADGRA1, SPC24, SLC52A1, IGF2BP2, BCL2L12, RUMY2, CFHR3, SLCO1B1, CABP4, APOBEC3B, TMEM72, HOXA1, S100A2, FUT6, GGT6, SLC35F3, GSTA2, S100A8, TRIM31, AKR1B15, BICC1, MT1H, SLFN13, BCAM, DOK3, SPRR3, PCSK1N, CD177, TRIM15, GPR148, SNTG1, SCRT1, MAGEC2, E2F1, H2BC17, PAK3, EFNA4, PLEKHN1, TNFSF11, CDHR3, DSCC1, RUMY1, HOXA6, PRKX, HOXD13, H3C2, FMR1NB, ZACN, CACNG2, SOSTDC1, KRT5, PARPBP, MPO, VAMP2, RDM1, RTN4RL1, RHCG, HMSD, SLC7A5, DCAF4L2, MAGEB2, VCX, NPM2, SLC27A6, RAB3C, TSPAN6, GFPT2, SPP2, CLPSL1, STC2, DSC2, VTN, LOX, DGKG, SOWAHA, ADAM19, EGLN3, TRIM29, ALKAL1, MYO1A, BUB1, ARHGAP11A, MMP12, NKD1, KLK13, ENO3, CNTN6, CNTNAP4, BAZ1A, CDC7, KRT6A, TFAP2C, CD8B2, GPR37L1, IQSEC3, BORA, NFE2L3, REG4, ASB4, CDCA3, NPW, DMRT3, ZIC2, ANGPTL3, TRPV6, SMARCD3, SPTBN4, TACR3, LRTM1, ART4, CCL20, ADGRF4, KIF14, TPX2, HOXB13, GPR139, GTSE1, IGLON5, GRIA1, SLITRK3, MS4A8, CDKN2A, CPN2, ADH1C, ADAMTS3, TPD52L1, GDPD2, MAGEA10, RECQL4, FAM163A, CDC6, TEX55, PLEKHF1, SNAP25, LY6G6C, TUBB8, PON1, FANCB, CLCNKA, BRS3, RXRG, OBP2B, PLAU, SHCBP1, NINJ2, COX4I2, SPOCK3, C22orf42, KRT6C, P4HTM, HORMAD1, C5orf46, TCEAL6, EYA4, NEUROG3, POU4F2, TGIF2, WDFY4, PTGES, CDH10, CDCA2, SEC14L6, SLC8A2, ADAMTS2, NR3C2, TMEM225B, JPH3, FOXL2, CDHR5, SBSN, H2BC13, DUSP26, PHOX2A, CSAG1, PADI1, IL12RB2, CXCL8, JPH4, MCM8, SGO1, SPRR2F, PEG3, DPP6, LGALS7B, BEX2, TCF24, CILP2, KRT13, RHOV, DSN1, ADAMTS20, CHRD, UGT2B15, TKTL1, DNASE2B, TNFRSF18, TCIM, IZUMO2, PAGE1, CLDN9, BIRC5, CITED1, FXYD6, ZNF280A, TCEAL5, CT55, PRSS56, RIPPLY3, CEP55, SLC35D3, COX7B2, SCGN, HMGA2, RDH12, USH2A, TACSTD2, THPO, FBN2, MZB1, TMPRSS3, DDIAS, ADH6, TMPRSS6, CLEC1B, FCRL1, THSD7B, DIAPH3, AKR1C8, CNGB1, CT83, IFNG, FGF17, HOXB8, NPR1, PPP2R2B, CT45A5, GABRR1, KRT19, UTS2R, HTR3A, SLC6A2, SAGE1, CDX2, ORC1, PTPRN, IGF2BP1, SPINK4, COX6B2, FAM47E-STBD1, SLC2A5, INAVA, SIM1, CHST6, DNA2, IQANK1, GCGR, SERPINA10, FCRL2, EYA2, GHRHR, FAM178B, ALDH1A3, CLDN2, OLIG3, TEAD2, GYS2, KIF20A, EBF4, RBFOX3, PPFIA4, SKA1, HOXA2, KLKB1, TPH2, HMGA1, CENPU, EFNB3, CLDN19, TICRR, UGT3A1, GRIA2, CHEK2, CENPF, FOXM1, ERFE, MS4A1, HTR3E, FAM131C, GPC5, MND1, KY, PAX3, SERPINB5, HSPB3, FCRL3, KRT222, TTK, NQO1, VSX1, YBX3, MYC, PLAAT5, TCEAL7, LRRC31, MROH2A, C2orf72, MMP8, SYP, TMEM130, LRRIQ4, DLX6, GRIA3, IL36G, NPAS4, C1R, CD5L, BPIFA1, MCOLN2, CDKN3, TULP1, TP73, CKM, PRAC2, ELF5, IGLL5, PYCR1, DMBX1, ENTPD8, NR1H4, DDX53, CDO1, MELTF, WNT2, SPATA12, DLX2, PPY, SLC16A11, SH2D2A, AJM1, COL25A1, LHX1, KCNJ3, THEM5, PRC1, RXFP4, SEMA3C, ASB15, LGR5, TLX3, SMIM18, PRR11, RELT, HSPA6, PKMYT1, AKR1C2, HAMP, KCNK3, HR, TWIST1, AKAIN1, C1QTNF4, SHOX2, CYB5D2, CHEK1, BCAT1, KNTC1, NFIB, FGFRL1, CCL13, TSKU, SSTR1, TMPRSS15, GTSF1, MCM4, HAL, BEND4, EZH2, PGLYRP3, INSL4, CLEC12B, C12orf56, MXRA5, TRIM54, NR2E1, COL5A1, CEACAM5, H2BC9, ZBP1, CBY2, PLA2G3, FOXQ1, MYBPC2, NKX6-3, QRFPR, MT1F, NOX4, COL24A1, TCEAL2, MT1M, ARPP21, CDC20, HOXD12, UBE2T, ZFP2, MEP1A, PDGFRA, CRYM, PRR33, SPRR1A, TERT, FBLL1, EN1, ABHD14A, VASH2, CA11, SSX1, SLC16A12, TEX101, ANKRD18B, CTNNA3, NCAPH, H1-3, LMX1B, LAX1, TMEM154, F7, FABP6, IL20RA, CIMIP6, FUT9, CRB2, GINS4, RPH3A, E2F7, CBLN4, CFB, EMX1, AGRP, UGT1A6, SPP1, NKD2, ATAD5, SLCO1A2, HOXD10, CYB5R2, SNAP91, COL3A1, DOK5, ELMO1, TMEM59L

Column: 41467_2019_11276_MOESM15_ESM.xlsx-S12_DEG_between_MOFA_LNEN-Supplementary_Data_12_Differentially_expressed_genes_between_MOFA_LNEN_clusters
Caption: Data necessary to reproduce the figure are provided in Supplementary Data 1, 4, 5, **12**  Supplementary Data 12
Genes (2038): SLC22A31, GRIA4, FANCB, POU2AF2, PIMREG, RCOR2, HOXC4, NPDC1, PRR18, H4C9, TGFBR3, PTH2R, FRRS1L, PTGES, PRDX1, NCCRP1, BNIP5, P4HTM, ASPM, CHGA, PLA2G4D, ENTPD8, RUMY4, CABP7, CDKN2A, CREB5, VSTM2A, CLDN1, ZIC3, H3C7, CPB2, IGSF11, DLX6, PROM2, OLFM4, SOX21, MAGEC2, C1orf87, TMC6, NEUROG2, NQO1, CGA, BAIAP3, NEFM, CLDN8, KRT24, DLL3, HSPA6, ISX, SAA2, NKX2-1, RNASE13, GFI1, HOXC6, FEZF1, AKAIN1, CRYM, NSG1, MMP12, HOXC5, FOXM1, TREM1, SDK2, RSPH14, CLTRN, STK31, LRFN5, MYBL2, MCF2, TRIM54, SLC35F3, LIPH, TMEM238L, PRSS1, ACMSD, FZD7, RIPPLY2, CENPE, CCL13, CKM, STX19, SLFN11, CENPU, CPE, SLAMF7, SSUH2, TMEM232, FTHL17, ATP6V0A4, MT1G, GNAT1, PNPLA3, NRXN1, LHX2, CALB2, ERBB4, ACSL6, TNFSF9, TNFAIP8, PCDHB4, TOX2, MME, OR2I1, PDE8B, DIRAS3, DHCR24, SKA3, CENPW, C5orf34, ZNF280A, VTN, SACK1B, PAK3, ADAMTS3, GBP5, RMI2, GTSF1, GDF10, CA5A, MCOLN2, TRPV4, ASCL2, DBX1, TBX1, PLA2G12B, ANO9, ITIH1, TUBA1C, WDR7, ELF5, FAM9B, AKR1C2, SPAG11A, FFAR2, GPR139, IL26, RUMY2, TMEM89, KNTC1, MOCOS, DMRTA1, ZIC2, KCNU1, TMEM59L, SNAP91, ADH6, GSTA2, REEP2, NKX2-4, MSS51, IQGAP3, FRMPD1, GPR50, B4GALNT2, C6orf15, SLITRK2, PAX1, CYP2C18, SYN1, LEF1, PODNL1, SPOCD1, DBF4, QRFPR, ARHGAP6, C5orf46, SGK2, LBP, SFRP2, CCDC198, B3GNT5, ITPKA, SERPINA4, IL4, KIRREL3, TMPRSS4, CCR8, ZNF114, ENTHD1, CEP55, TSKU, OSGIN1, TFAP2B, FCRL4, PKD2L1, DIRAS1, CENPF, SOD3, ZNF695, UBD, TTR, FXYD4, TRIM72, TNFSF15, SLC38A11, HAPLN2, HAL, KLK15, BRCA2, FEV, BECN2, GRM4, NALCN, PRODH2, TRH, RIPPLY3, KCNK13, CT55, MCM10, HOXD12, CENPA, DSCC1, COL22A1, SVOPL, CCDC158, SCG2, EMILIN3, KIFC1, STYK1, MCM2, GPR37L1, IFI30, SLC4A10, ERBB2, APBB1, POU3F2, SERTAD4, SCGB1D1, CFHR1, ADGRA1, ZFR2, ZYG11A, C12orf42, IL12RB2, GABRA5, PRR33, UGT2B15, H2AC12, BRCA1, SACK1D, APOBEC1, FOXL2, RETNLB, SFN, GPR174, GRM3, FERMT1, CPZ, HCN2, KIF11, SSTR4, CRYAA, SEC14L6, PSTPIP1, KLKB1, SCGB2A1, CDCA3, SLC1A7, GPBAR1, OPRK1, TCL1A, STK32B, C2orf80, TGIF2LX, ART3, MKRN3, KRT75, HAMP, FUT6, DSCAM, GUCA1A, CLDN2, NAP1L5, THPO, TRPM6, MELTF, CYP46A1, ATP10B, NEUROD4, WDR72, TREML2, HOXA9, DIO2, KLK14, SMPX, RCAN2, IL2RG, CES1, DIRAS2, DUSP9, USH2A, LYPD6, FOXD3, MTFR2, CYP2C8, JCHAIN, BCL2L12, DNASE2B, C4BPB, MAGEA4, SMIM18, CLSPN, CALY, CTCFL, GSDMA, TMPRSS9, FAM178B, LHX8, SSTR3, CCDC185, TCEAL6, HOXA1, CR1L, ADAMTS14, PHACTR3, FNDC5, TYMP, ONECUT1, ANKRD33B, PARPBP, HCN1, OR2L13, ADAMTS19, MUC15, NELL1, PNOC, TRIM59, MYO1A, GPRASP2, FREM1, IGLL5, SPX, KPNA7, CDKN3, ENO1, CILP, SLC25A47, FCRL5, S100P, LHX1, CLDN4, CER1, GLT1D1, NEU4, LVRN, GDAP1L1, SLC27A6, SOSTDC1, FANCD2OS, TMCC3, CXCL9, UGT2A3, NEUROD1, BMP6, ANKRD62, CIMIP6, LOX, WNT4, PHOX2A, ACSM3, POU4F2, CHD5, TCF19, GLTPD2, BLM, OR2B6, GAMT, PRR5-ARHGAP8, PLEK2, ADA, IL1RAPL2, TCEAL2, TRIM48, SCG5, DMRT2, CACNG2, TMEM130, SLC12A5, MC5R, H1-3, EBF4, GABRR1, FRMD1, PTGDR2, SLC9A4, DEFB1, ZSCAN1, HAVCR1, ZIC4, ERVH48-1, NACAD, SLC17A8, FAM131C, PALM3, FAM111B, ANGPTL3, TGIF1, BEND4, CMKLR2, NLGN1, PLIN2, LRRC15, GALNT17, FZD10, LILRA3, TMEM132D, YBX3, CALML3, TFRC, SAGE1, MLC1, RARRES1, ZFP42, SLITRK1, MROH2A, CFHR3, HMSD, PAPPA2, PDX1, TMEFF1, TMEM52B, ABCC8, WDFY4, PEG10, GABRB3, NDP, GATA4, F5, EPHA6, SPMAP2, ENOX1, BPIFA2, CKS2, SGCZ, SSX1, PPP1R14D, GAL3ST1, GPR84, OTOP3, UGT1A6, S100A9, KRT83, LRP1B, SLC6A15, KLHDC8A, ADCYAP1, TTLL6, RDH12, FABP7, EDN2, APOBEC3A, GRAMD1B, TEX11, SLC6A5, HSPB3, VSIG1, ZNF679, NIM1K, CTHRC1, MSX2, PLA2G4E, FLT3, UNC79, PRTG, GIPR, POU3F3, ADGRB3, RUMY1, ACOD1, KLK6, MMP7, SHISA7, GRIN2D, BCAT1, SEMA3D, KCNQ5, MS4A8, GJB4, BCL2, ARHGAP40, DNAJC5B, SPP1, HCAR1, CENPK, NDST3, KIF20A, LHFPL4, UGT2B10, THSD7B, CDH19, TMPRSS6, TMEM72, KNL1, HOXB7, GPR15, GPR37, LGR5, TMEM154, MTUS2, DDX25, NOS1, SCN3B, GJB5, LUM, ZNF215, PHYHD1, LMX1A, ERP27, CXCL5, TNIP3, MICB, GNA14, SLC38A5, CDKN2B, YBX2, CLEC12B, SPC24, STIL, RAD54L, CALML5, ACTC1, KCNC2, PIWIL1, SLC6A2, DIAPH3, CDCA2, HOXB8, GSC, MAGEA2, GJB6, TEAD4, ZNF540, ANOS1, TBX10, UCN2, SAA1, ACSBG1, LY6K, GC, CNTN6, ETNPPL, INPP5J, PDCL2, GRP, IL22RA2, ASCL1, ALPK2, CAVIN4, MAGEA10, SLC38A4, ITPRID1, ASB4, CARTPT, WNK4, SRL, NECTIN4, KCNIP4, TMC2, SV2C, SLC39A4, CDH24, KRT16, BMP5, CDH9, ESCO2, MSLN, OTX2, CYP3A5, CLEC4D, SUSD4, CYP4F22, PKD1L2, CDCA8, GAS2L3, IMPA2, PLA2G2D, DMTN, HKDC1, WNT16, SYCP2L, GCNT3, EGLN3, NABP1, PGM2L1, HAP1, SLC2A7, BRDT, MYCL, RHBDF2, KIF18B, CACNA2D2, SPINK2, FAM169A, KRT81, TUBAL3, DRC7, PDYN, FNDC1, CCDC184, MXRA5, CKAP2L, CEP126, P2RY2, TMEM45B, LYZ, SSTR2, ADAMTS12, CDCA5, TBX18, BMPR1B, DMRTA2, NLRP4, NCAN, TICRR, SOX2, E2F7, DDIAS, EYA2, CP, SYK, PAX4, GPC5, FAIM2, C12orf56, TMEM151A, ECT2, FGF19, FOXB1, HSD11B2, MYBPC2, SATB2, SHCBP1, CT83, PLEKHS1, TLX3, EPHX2, ADGRG7, CYP24A1, PLPP2, CFC1B, GFI1B, NPW, TFEC, HABP2, KLHL6, HOGA1, DLX5, CLEC1B, CDCA7L, PRDM8, KLK11, EYA1, CACNA1D, ALDH1L2, TMPRSS13, RASL10B, SACK1A, RUNX1, POU4F1, SOX10, TLR6, PROM1, GABRA2, TRIM10, CD19, PYGL, FAM47E, CALCA, HOXC12, TNNT2, SPINK4, DMBX1, TIGIT, AKR1C8, GRM5, B3GAT1, DLG4, MFSD2A, FOXI3, DMRT3, GRHL2, RNASE4, KIF4A, NPY4R, LAIR2, MB, TRPM8, SLC6A3, PDZRN4, SNX2, C6orf58, TM4SF19, RBFOX3, SPHKAP, LXN, COL19A1, FAM124A, TET3, SLC6A7, SLC13A1, TSPYL2, KCNMA1, PIRT, HOXC13, EFNB3, KLHL14, KCNB1, ATP1A2, FUT9, CXCL11, IQCF3, ATP1B2, HIGD1B, TMEM63C, CCNA2, PDE1B, TBXT, C2CD4A, PRKCQ, DLGAP5, SH3RF2, NOD2, SLC7A5, B3GALT5, TMEM132B, FABP6, PMAIP1, MIXL1, CTNNA2, PLEKHG1, CRB2, BUB1B, KRT13, CT45A5, SYT5, NEUROG3, GINS4, BTBD17, KYNU, CDHR5, CMTM5, CDC45, IGF2BP2, SHOX2, RXFP4, GPR150, EYA4, BRIP1, CALN1, HOXB2, OBP2B, ADH7, ZNF483, KCNV1, CDK2, SLCO1A2, COL2A1, TRIP13, CLNK, CCL28, RFC4, TKTL1, SYT3, FXYD2, WFIKKN1, PIF1, SERTM2, PTPRN2, EIF4E1B, NAP1L2, CLDN19, CYP19A1, DDC, C22orf42, CA9, ENAM, IL4I1, NFASC, PPP1R17, TTK, RAI14, UMODL1, TFCP2L1, EPS8L3, TIFAB, ZNF804A, AOC1, GRIA3, GJD2, TMPRSS15, HPGD, COX6B2, CD96, ADGRF4, MEST, NKX2-2, SLC6A14, GPR148, CRYBG2, SYCE1, KLHDC7B, FANCI, CFAP74, FGF7, ATP2B2, NFE2L3, PLAU, DEFB132, WNT2, ANK3, UTS2R, CD70, PLPPR5, FOLH1, H3C11, BEST3, SLC28A3, ABRACL, WFDC5, KLF14, TRIM58, PCDH20, PHF21B, HMMR, FAM9C, ABAT, FBN2, PNMA5, PRSS56, CHRNA5, PRDM13, EZH2, MYT1L, EFS, STRA6, SOX14, HAO1, TSPY2, CRB1, BNC2, SLC30A4-AS1, WDR62, PHGDH, NR5A1, HTR2C, KIF23, TFF2, TNR, COL11A1, ALDH3B1, MUC4, LY6G6C, FATE1, AGXT, RCC1, ADH1C, BCL11B, SGO2, DLX3, STRA8, ZNF536, CYTIP, STMN2, IL17C, DLGAP2, APLP1, IGDCC3, AHRR, SULT1C2, GPR61, TEX101, LCN12, FOXL2NB, RELT, MTAP, KBTBD12, SERPINA6, CDC7, NPFFR2, SIM1, CDX2, CLDN9, HTR1D, PLGLB2, SORCS3, EGF, TMEM86B, DNAJB13, PADI3, MYOZ1, POU2AF1, CHRNA6, PTPRN, TWIST1, GRIN2A, PRKX, SLC16A3, PRSS8, FDCSP, CHCT1, GLI3, CHRNA9, CYP2C19, DNMT3L, EVC2, UNC80, VGLL2, TMEM97, CYP2C9, HTRA4, OR7A5, GPR62, GRM8, FBXO5, SLAMF9, CHGB, CLPS, GPER1, C2, RAX, PSD, NEIL3, KIAA1210, SMARCD3, NEURL1, NCAPG, S100A8, RACGAP1, RAB3A, KLHL38, CXCL17, ANKRD18B, C5, CLPSL1, TMEM278, IL31RA, LGR6, MND1, ACRV1, OBP2A, F10, HOXC11, CXCR3, HOXA13, TMEM151B, NAP1L3, HOXB3, DSEL, NKAPL, PID1, PAX9, LRAT, DEUP1, KCNN4, ARHGEF9, FANCA, CRY2, PAX7, FOXN1, CLDND2, CDH10, C2orf72, NPAS4, TPH1, UNC93A, TNFRSF9, GSDME, BCL2L14, HOXD1, PMP2, ALDH3A1, CLEC3A, GCGR, ZWINT, BAALC, MAGEA2B, CLEC12A, RELN, PCK1, AUNIP, IL36G, PNLDC1, RFPL2, NCAPH, PRL, SERPINA5, TFF1, SPINK1, ASB15, RGS5, GDNF, SNTG1, CBX7, VAX1, SLC22A17, CXCR6, SLC16A11, RAB3C, TGIF2, GPX3, GLYATL2, TRPV6, SLC25A42, RPRM, NEGR1, DDX53, MT1H, FGF21, CHMP4C, ZG16B, FOXI1, PPY, CCKBR, A2ML1, NGEF, PCDHGC4, NUF2, CRABP2, LGI2, CR2, SMCO3, CENPM, MROH6, PON3, RHOD, SGO1, KCNG1, DCAF4L2, GABBR2, UNC5C, C5orf58, ZIC5, FGF18, EXPH5, GBX2, SLC45A2, VSX1, DSCAML1, VAMP2, SKP2, SPTBN4, HOXB6, CYB5D2, DUSP26, LRRC4, RASL11B, SP140, FMR1NB, NEK2, DAPP1, CD9, ANKRD34B, LRRTM3, WT1, LMNB1, PPP1R1A, SNPH, TAGLN3, PRRT1, PLA2G4A, ADD2, SLC35D3, ERFE, PLA2G2A, CDH20, SOHLH1, EPHA8, MIOX, SPP2, ROR2, PLAAT2, CEACAM6, SERPINA7, INAVA, PAGE2, TNFRSF18, MT1M, APOL4, NKD1, CLEC2D, ATP4A, FOXN4, TUBA3C, XRCC2, SPATA21, NKX1-1, AQP9, ALKAL1, TRIM31, MC2R, SPATA46, IBSP, WFDC12, RNF223, CCNB2, TAS1R1, BIRC7, HASPIN, UBE2T, ADAMTS17, CADM2, C18orf54, AURKB, ZBP1, KCNH1, IFNE, MYEOV, HDC, TFAP2C, HGFAC, SAXO3, KIF14, FABP5, IKZF3, PCSK1N, ZIC1, LCN2, TACSTD2, JPH4, KRT7, CKS1B, VWA7, DCSTAMP, CHRDL2, PHYHIP, TMEM74B, GUCA2B, RBPJL, PTF1A, MELK, TAFA4, HJURP, SLC5A12, HELLS, SLITRK3, EVX1, CASP8, MAPRE3, LBX1, KCNE1, FGG, GRIA2, AURKA, OVOL1, ARHGAP8, ZNF467, FGL1, AKR1B10, CPNE4, GABRB2, NOVA1, RORB, TPPP2, EFNA4, RECQL4, LCN8, CD177, PCDH11X, HOXA6, AMBP, SYT2, TMEM74, MUC19, B3GNT6, CTSV, HOMER3, CACNA2D3, TCF7, CD5, TAC1, TMEM53, P2RY6, ST14, KIF12, KRT15, SEC14L3, MBOAT4, RAD51AP2, EVX2, POTEC, SERPINF1, ERMN, PGLYRP4, MYB, UGT2B11, RTN1, WNT11, SALL1, SPRR2A, NEFL, COX4I2, PCLAF, HOXD13, HSD17B2, CYP1B1, NDC80, GPR26, KRT3, MGST1, PBLD, TPD52L1, GGT6, BUB1, CHEK2, ABHD14A, CNTN3, ANKRD22, F7, CDK1, SPDEF, SLC26A9, SCRT1, NKD2, DKK1, ANKRD33, CIP2A, BEX5, TREML4, DLX2, GALNT6, RUNDC3B, IQSEC2, ACTL8, HCK, GINS3, EN1, ST6GALNAC5, MYBPHL, ZNF93, SKA1, ZBTB16, PRRT2, MST1R, CD38, PDPN, PLK4, LCN15, RGS11, HMX2, BHMT, FGF17, CABP4, ST8SIA3, IGLON5, ESPL1, ERLN, IFI44, TFAP2D, SLC45A1, LIF, NR2E1, BASP1, APBA1, HMGB3, TMEM92, HOXD11, RAB38, NLRP7, SLC52A1, LAMB3, TCIM, WDR49, INHBE, MCM6, CFHR4, BAIAP2L2, CCL20, MS4A1, CCDC88C, MYBPH, HS3ST2, C16orf54, ARL11, TNFRSF10A, SOWAHA, MAGEA11, TRIM55, CBX2, SYP, AHNAK2, THEM5, TNFAIP2, CHST11, TM4SF5, ALPG, TSGA10IP, XCL1, EGR4, H2AC13, EPHA5, GDPD4, APOBEC3B, FAM47E-STBD1, PIGZ, JAG1, GRIK5, HOXA3, SLC25A21, LCT, PLA2G3, SPATA12, CDHR2, EGFR, GABRB1, EOMES, HMX3, KIF19, RADIL, FGD5, RASAL1, IL37, OVGP1, CD300LG, GPR171, SLC30A3, DRGX, RCC2, SNAP25, SCGN, KRT9, TAF7L, XG, RHOV, CTAG2, ADCY2, A1CF, ADH1A, CPS1, OLIG1, DPYSL3, CYP26A1, NOL4, PAGE1, PEX5L, LY6H, TTC24, PACRG, ALB, CCL22, IL23A, PLCD4, NCBP2L, GLI2, TPH2, NINJ2, TTLL8, FOLR1, CACNA1E, CLEC5A, SLC6A13, ORC6, ADAM2, SMIM1, ISL2, SPIB, BAZ1A, MAPK8IP1, CDC20, GHRH, CA6, CLDN11, TRIM15, XIRP1, DMC1, NPHS1, FOXG1, NTF4, SLC2A14, SLC16A1, BCAM, CHRNA1, TSPAN6, SP8, SACK1C, SLC1A2, NR1H4, FGF14, ASF1B, CD5L, SLC7A3, HOXA10, MAGEA6, H2BC9, TGFBR3L, AQP5, DKK4, ANG, ORC1, H2AC16, ADAMTS18, CSTA, CCL24, HMGCS2, BDKRB1, CUX2, PROKR2, HILPDA, SNCB, TNFRSF17, LDHB, MMP8, ATP1A3, PPP1R1B, INSC, ANKRD30B, FOXQ1, SLC26A5, NUSAP1, MEP1A, SSTR1, CA12, SPMAP2L, IGF2BP1, SLC2A5, TCF24, MTBP, SLAMF1, APOH, CEMIP, C1QTNF4, MAGEE2, MRAP2, AJM1, USH1C, FGA, CPN2, KRTAP4-1, GPR152, HP, SLC24A2, RUNDC3A, SCIN, ISL1, ADGRF1, NPFFR1, RPL39L, FOXE3, CYP4F11, STMN4, KIF18A, SLC43A3, CA11, JPH3, CCNE1, SULT1E1, HLF, PRRT3, LAPTM4B, FEN1, KCND3, H2BC14, PAM, CBLN4, CLCNKA, TNFSF11, LHX9, SYT13, SVOP, ERCC6L, TMSB15A, TSPAN11, SERINC2, SSBP2, NEB, FER1L5, GALM, SLC6A17, KIRREL2, ITGA10, PDGFRA, TACR3, REST, PRAME, TMEM108, TRIM16, ADAMDEC1, ANK1, TDO2, MAGEB2, ZFP2, FZD9, SLC16A5, MAB21L3, SYT12, MYBPC1, SMOC1, FCGR2C, FBLL1, TAF4B, CLIP3, IQSEC3, IYD, MT1F, INSYN2B, TECRL, CCNB1, MAGEE1, ERVMER34-1, SERP2, IGF2BP3, TNNC2, KRT19, LCK, EDA, HLA-DOB, SAMD9L, RNASE2, PSAPL1, CDH17, IGSF9, TTPA, SPDYC, CCN4, H2BC11, POSTN, GNG7, MLN, QDPR, ZNF843, PITX1, FAM181A, OSR2, SLC18A1, TACC3, CCL7, TMPRSS11E, SUCNR1, CALCB, FGF23, EME1, H3C3, RRM2, RPL10L, CCDC33, ZACN, H3C8, CD44, CYB5R2, E2F2, CPLX2, FGFRL1, FZD2, RHBG, AKR1B15, C1orf105, NYAP1, LRRIQ4, NRK, IP6K3, ADGRF3, FCRL3, PLP1, ATP12A, SP9, RBP4, CCNE2, PTPN7, ABCA13, DSC2, HOPX, CYBA, JAKMIP1, ST6GALNAC1, PCDH9, LIX1, PTTG1, CGAS, CNGB1, RPH3A, OR56A3, KLK1, HPDL, PSAT1, CDC25C, PTPN22, BMP7, IFITM5, MUC13, MAFA, IL22RA1, PRSS21, CADPS, LY96, MINAR1, HOXD10, RNF186, OIP5, DCX, CLDN10, UGT3A1, HOXB9, HTR3A, HMGA1, TULP1, FAP, DTL, TLR8, DMRT1, TAFA1, VTCN1, NPY, PCDH19, FCRL2, DNAH11, DMRTC1, GRIK1, OXGR1, SMC1B, SALL3, POU2F3, COL4A6, LEMD1, SPRR2F, MAGEC1, S100A14, CTXN2, DSG4, ARSJ, C2CD4B, FGB, ARHGEF19, KCNK3, HMGA2, CD101, DEPDC1, HDAC9, KLHDC7A, GRIN2B, SYTL3, NAT16, ITGB6, CACNG7, SMLR1, CXCL10, IRF4, TM4SF4, LACRT, GSTA1, GP2, KIF4B, SLC45A3, KIF15, SCGB1D2, CXCL14, ITPRIPL1, CACNA1H, CHL1, TOP2A, GABRR3, EMX1, NUGGC, PAQR9, GAD2, FIBCD1, ZNF835, TMEM114, MMP9, BFSP2, HOXC10, MUC5B, NPTX1, ANXA13, MAMLD1, LYG2, IGSF21, IL20RA, FREM2, SEZ6L2, ARHGAP11A, NLRP5, NTS, GDF7, CFC1, H3C10, ART4, PPP1R3G, MYO18B, BIRC5, OLIG3, HMGB2, LGALS9C, ATP6V1B1, GLIPR1L2, PKLR, GBA3, TRDN, HOXC8, TBX19, PITX2, SMC4, CEACAM5, DPP6, CDH15, AK4, DGKB, BPIFA1, MAGEA8, SHC4, DEPDC1B, POMC, TMEM171, SLC8A2, PKIB, FGF8, CHRNA2, ADGRG6, LRRTM1, MYC, DMRTC1B, MYOM1, CFB, TONSL, GTSE1, DUOX2, SMPDL3B, HS6ST2, RUMY3, AIM2, MMP2, TCEAL7, CRYBA2, LPAR3, CLEC6A, DMP1, HOXA11, LIN28A, DNA2, CDHR3, LAX1, CPXM1, GINS1, MDFI, BEX2, RAD51, DLX4, INSYN1, BHMT2, HORMAD1, CITED1, HEPACAM2, KCNK2, GRID1, RFX4, POLQ, DPP4, SLC15A1, SERPINF2, SERPINA1, RAB42, PBK, FRRS1, IL2RA, JPT1, LAMA1, SLAMF6, PIGR, ADCY7, ICOS, LPL, PCDH17, NCOR2, GPRC5D, S100A2, ALDH1A3, SBSN, BTN1A1, SERPINA10, PLAC1, EXO1, CHRNA4, SH2D4A, LRG1, PPP4R3C, H2AC11, CHST6, CDYL2, ALX1, HOXB5, HOXC9, OLIG2, IQANK1, ACOT12, PTHLH, GDPD2, PKHD1, SDS, PAGE5, UGT2B4, SPAG5, SH2D1A, HAND2, ABCC2, SIT1, CYP2J2, DACH2, ESPN, NOX4, STMND1, ANKS1B, MUC16, COL10A1, H3C2, APCDD1L, SLC13A3, PRAC2, TRIM29, LRTM1, ALX3, UGT3A2, TPSG1, NPR1, FANCD2, CASR, XKRX, FXYD6, RAD51AP1, VSNL1, DEPDC7, RNF17, COL25A1, GPRASP1, ARHGAP11B, LRRC31, MAD2L1, TLX1, NFE2, GJB3, LRP4, AMIGO1, KCNA4, SYNGR4, MCUB, PPFIA4, TRPC7, NTF3, BMERB1, TMEM40, PHLDA2, TMEM215, KCNK10, KIT, TUBB2B, OR2C1, BMP3, SCUBE2, CHEK1, C10orf90, COL7A1, MUC6, DDIT4L, CLMP, GPR156, SLFN13, ATP8A2, PRR11, ALDH3B2, DQX1, SLC32A1, TPX2, PYDC1, DISP3, CCR3, SPOCK3, NR0B2, SOHLH2, FCGR2B, GPR142, PON1, CIROZ, MCM4, PEG3, GATA2, POLE, LIPG, STEAP1B, MAGEB17, KLK13, UGT2B7, OTP, TMEM225B, NOTUM, MIA2, UHRF1, TCEAL5, PRC1, CTNNA3, HS3ST4, USP27X, MC4R, TYMS, CDH18, EDAR, AGRP, VASH2, DCHS2, HES6, ANKRD34C, KIF2C, LMX1B, H3C12, SLC16A12, MZB1, EPCIP, LIPM, LHX5, IL17A, CLDN14, GHRHR, KRT40, GZMB, MCIDAS, TBX20, DPEP3, SPSB4, NKX2-5, NMU, PKHD1L1, ARPP21, HOXB4, MEX3A, KRT86, ESPNL, MMP13, MESP2, MUC1, UGT2B28, ZNF541, H2BC17, MICAL2, BRS3, E2F8, APOBEC2, SLC5A4, DNER, PLAUR, H1-5, CD3D, ADAM19, NTN5, CYP4F2, SHISA2, RAB34, C19orf81, CXCL13, PAEP, PPP2R2B, ROR1, SLC25A19, CDO1, UGT1A1, JSRP1, TEX38, G6PC1, VIPR1, BARX2, IFNG, GJB2, KLK2, INSL4, NOVA2, HR, ADAM12, SLC35F2, TCIRG1, SH3RF3, MPP2, IL21R, EPYC, C6orf132, TK1, SDC1, CCR4, C3, KCNS2, SST, FUT3, HAPLN3, PLK1, CTLA4, C9, ANLN, INCENP, E2F1, ALPK1, ELMO1, CD8B2, CHI3L1, SYNDIG1, MEIS2, GAL, PKP1, CXCL8, GSDMC, UBE2C, CENPI, KCNJ3, CDCA7, CALCR, UGT2B17, TDRD9, IL19, KLK12, HOXB13, TROAP, SCTR, GHSR, SLC47A1, TRPM5, CHST4, IRS4, GPR22, PNMA2, TMEM52, COXFA4L3, MAEL, MKI67, KL, DLG2, TMPRSS3, GPNMB, PLAAT5, MAGEB1, ADAMTS20, SLC5A8, CLEC2A, EVPL, PROCR, HCN4, KRT20, ARSH, SIRPG, ENO3, TEX55, LAMC2, KIF5A, CDC6, DRD2, RXRG
